Paper: PMC9293651 (part 2 of 2)
Source: Rummagene, which extracts columns of genes from supplementary tables. Genes are given as human symbols even where the study used another organism, and not in the table's order.

Column: mmc3.xlsx-Sheet1-Unnamed_4; mmc3.xlsx-Sheet2-Unnamed_3
Caption: Background contaminants in MIcroID2 and TurboID
Genes (984): AASS, AATF, ABHD10, ABHD12, ABLIM3, ACADM, ACADSB, ACAP2, ACAT1, ACBD5, ACSF2, ACTB, ACTC1, ACTR10, ACTR5, ADAM9, AFG2A, AGFG1, AGGF1, AGPS, AHI1, AK3, AKAP17A, AKAP8, ALB, ALDH1B1, ALDH1L2, ALDH3A2, ALDH7A1, ALDH9A1, ALDOA, ALPK2, ANAPC7, ANGEL2, ANKFY1, ANKRD11, ANKRD12, ANKRD13B, ANKRD40, ANP32A, ANP32B, ANP32E, ANXA4, AP3B1, AP3D1, AP3M1, AP4E1, APBB1IP, APEX2, AQR, ARAP3, ARFIP2, ARG1, ARGLU1, ARHGAP32, ARHGEF17, ARID1B, ARL2, ARL6IP4, ARL8A, ASPDH, ASXL2, ATG13, ATP1A1, ATP2A2, ATP6V1C1, ATP6V1F, ATPAF1, BARD1, BCAR3, BDH2, BECN1, BLTP3A, BLVRA, BMS1, BRCA1, BRCC3, BRD2, BROX, BTBD7, BTF3, C19orf47, C1orf52, C2CD2L, CAB39, CALML5, CAMK2G, CAMLG, CAP2, CAPN7, CARD10, CARD8, CASP14, CASZ1, CAV1, CBLB, CBX3, CBX4, CBX5, CCAR1, CCDC102A, CCDC124, CCDC137, CCDC174, CCDC177, CCDC25, CCDC28A, CCDC43, CCDC66, CCDC9, CCNK, CCSER2, CCT8, CD2BP2, CD44, CDC16, CDC23, CDC42, CDC42EP3, CDCP1, CDK14, CDK5RAP2, CDK7, CDSN, CEMIP2, CENPL, CENPV, CEP250, CEP63, CEP95, CETN2, CFAP36, CHAF1A, CHAF1B, CHD2, CHD4, CHMP1A, CHORDC1, CIAO3, CIBAR1, CIT, CLASRP, CLCC1, CLP1, CLTB, CLUH, CMTR1, CNBP, CNOT11, CNP, CNTLN, COMMD10, COMMD4, COPRS, COPS7A, COPZ1, COQ8B, COQ9, CPD, CPSF3, CPSF4, CRTC3, CRYZL1, CS, CTNNAL1, CTNNBL1, CUL2, CWC27, CWF19L1, DARS2, DBN1, DBR1, DCAF6, DCD, DCXR, DDX39B, DDX41, DDX46, DEFA1, DEK, DENND2A, DENND5A, DEPDC7, DGCR8, DGKA, DHCR24, DHFR, DHX15, DHX16, DHX35, DHX38, DIABLO, DIMT1, DIS3L2, DMAC2L, DMD, DNAJA2, DNAJC6, DNAJC7, DNLZ, DNM1, DOCK1, DOCK9, DOT1L, DPH1, DSC1, DSG1, DSTN, DTL, ECE1, ECH1, ECHDC1, ECHS1, ECI2, EEA1, EIF2D, EIF2S1, EIF3I, EIF3K, EIF4E2, EME1, ENKD1, ENOSF1, EP400, EPG5, EPHB2, EPN2, EPS8, ERCC1, ERCC6L2, ESCO2, ETFA, EWSR1, EXOC1, EXOC2, EXOC4, EXOSC10, EXOSC2, EXOSC5, EXOSC9, FAM107B, FAM133B, FAM13B, FAM91A1, FARSA, FASTKD2, FASTKD3, FBF1, FBLN2, FBXL3, FCHSD1, FDXR, FGFR1OP2, FKBP3, FLCN, FLG, FLI1, FMNL2, FNBP1, FNIP1, FOXK1, FOXO3, FSD1, FTO, FUNDC2, FUS, FYCO1, GABPB1, GANAB, GAPDH, GAR1, GART, GATB, GEMIN6, GFM2, GFPT1, GGA3, GGCT, GGH, GJA1, GLI2, GLI3, GLO1, GLYR1, GMEB2, GMPPA, GNB1, GOLGA5, GON4L, GOPC, GORASP2, GPALPP1, GPBP1, GRAMD1A, GRAMD2B, GRK2, GSDME, GSN, GSPT1, GSTA1, GSTM1, GSTO1, GSTP1, GTF2B, GUF1, H1-2, H1-4, H1-5, H2AC6, H2AX, H2BC12, H3-4, H4C1, HAUS3, HBA1, HCFC2, HDHD5, HDX, HECTD4, HINT1, HINT2, HLCS, HM13, HMGXB4, HMOX2, HNRNPA1, HNRNPL, HNRNPUL2, HOXC8, HP1BP3, HRNR, HS1BP3, HSF1, HSPD1, HTATSF1, HYCC1, IDH1, IFRD1, IFT52, IGF2BP1, IKBKG, IL6ST, ILKAP, INTS13, IPO5, IQGAP3, IQSEC1, IRAK2, IRS1, ITGB4, ITPK1, JADE1, JAG1, JAK1, JUP, KANSL1, KANSL3, KAT5, KATNAL1, KDM4A, KDM5A, KEAP1, KHDC4, KHDRBS1, KIAA0753, KIAA0930, KIF22, KIF5B, KIF7, KIFC1, KIFC3, KIN, KLC3, KLC4, KLHL11, KPRP, KRT14, KRT16, KRT17, KRT27, KRT34, KRT8, KRT80, KRT85, KRT86, KRTAP10-1, KRTAP16-1, LAP3, LARS2, LATS2, LDHA, LGALS1, LOC102724594, LPIN1, LPIN3, LRBA, LRCH1, LRSAM1, LSM11, LYPLA2, LYRM2, LYZ, LZTS2, MAD2L1, MAGI1, MAGOH, MALT1, MAP1B, MAP4, MAP4K1, MAP4K3, MAPK1, MAPK7, MAPRE1, MARCKS, MAST3, MAVS, MBD4, MCCC2, MCM7, ME2, MECP2, MED13L, MED16, MED24, MED27, MED4, MEF2D, METAP2, METTL13, MICALL1, MIER1, MIGA1, MITF, MLLT1, MLLT6, MMAB, MMS19, MND1, MOCS1, MORC2, MPHOSPH8, MRE11, MRPL12, MRPL2, MRPL27, MRPL50, MRPS11, MRPS15, MRPS28, MRPS35, MRRF, MRTFA, MSH3, MSRB2, MSTO1, MTA1, MTBP, MTFR1L, MTG1, MTMR1, MTMR12, MTMR2, MTO1, MTPAP, MTR, MTSS2, MYBBP1A, MYCBP2, MYH10, MYH9, MYL9, MYO18A, MYO1E, MYO6, MYSM1, N4BP1, N4BP2, NAA10, NAA35, NAB1, NAGK, NAMPT, NCAPD2, NCAPH2, NCBP3, NCKAP1, NCKAP5L, NCOA1, NCOA3, NCOA6, NDC1, NDRG3, NDUFB4, NDUFS2, NDUFS6, NDUFS8, NDUFV3, NECAP2, NEK4, NEK7, NFIL3, NFKB2, NGRN, NHSL1, NHSL3, NMD3, NMI, NMT2, NNMT, NOA1, NOAZFP, NOB1, NQO1, NRDC, NSA2, NSD3, NSDHL, NT5C2, NUCKS1, NUCLEOLIN, NUDCD1, NUDCD2, NUDT12, NUP54, NUP85, NUSAP1, OCIAD1, OCLN, OCRL, OGFOD1, OLA1, ORC2, OSBPL8, OTUB1, P4HB, PA2G4, PACSIN2, PAIP1, PANK4, PAPSS1, PARD3B, PARK7, PARP1, PARP10, PARPBP, PCBP3, PCBP4, PCLO, PCNA, PCNP, PDE4DIP, PDHB, PDHX, PDIA6, PDK1, PDK3, PDSS1, PEBP1, PEPD, PEX1, PEX3, PFDN6, PFKP, PHACTR2, PHB1, PHF21A, PI4KA, PIAS2, PIBF1, PINX1, PIP5K1A, PITPNM1, PKM, PKN1, PKP1, PLD1, PLEKHA7, PLOD2, PLPBP, PMS1, POLR1E, POLR2M, POLR3B, POLR3C, POLR3D, POMP, POP1, PPA1, PPHLN1, PPIL2, PPP1R12C, PPP1R13B, PPP1R2, PPP4R1, PPP4R3B, PPP6R2, PQBP1, PRC1, PRIM1, PRKRA, PRMT1, PRMT5, PROSER2, PRPF3, PRPSAP1, PRR14L, PRR5L, PRUNE2, PSD3, PSMA1, PSMC4, PSMD3, PSMD7, PSMD8, PSMG1, PTAR1, PTBP3, PUS1, QKI, QTRT1, RAB27B, RAB3GAP1, RAB3GAP2, RAC1, RAD18, RAP1B, RAP1GAP2, RASA3, RASA4B, RASSF8, RBCK1, RBM19, RBM33, RCC1, RECQL5, REST, REXO4, RFC3, RFTN1, RFX1, RGS10, RHEB, RHOA, RHOBTB3, RIMKLB, RIOK3, RIPK4, RLF, RLIG1, RMP64, RNF2, RNF31, RNMT, RPL13A, RPL15, RPL18, RPL22, RPL23, RPL23A, RPL26, RPL27, RPL27A, RPL28, RPL30, RPL35A, RPL36AL, RPL37, RPL5, RPL7L1, RPS13, RPS14, RPS15, RPS15A, RPS17, RPS18, RPS19, RPS20, RPS25, RPS4X, RPS5, RPS6KA1, RPS8, RRAGC, RRBP1, RRM2B, RRP15, RSRC2, RUVBL2, RXRB, S100A11, S100A6, SAFB, SAFB2, SAMD1, SCAF8, SCAMP3, SCML2, SCN11A, SCO1, SCYL1, SEC23B, SEC24B, SECISBP2L, SENP3, SENP6, SEPTIN8, SERPINB12, SET, SETDB1, SF3A2, SFSWAP, SFXN1, SGTA, SH3BP4, SH3RF3, SHISA2, SHROOM1, SHROOM3, SIK3, SIRPA, SIRT2, SKA2, SKP1, SLC12A4, SLC16A3, SLC19A1, SLC25A40, SLC2A1, SLC30A1, SLC30A6, SLC30A7, SLC38A1, SLC38A2, SLC39A14, SLC7A6OS, SLMAP, SLX4, SMARCA2, SMARCC1, SMARCC2, SMC3, SMCHD1, SMG9, SMNDC1, SNRK, SNRNP70, SNRPB2, SNRPC, SNRPD3, SNX18, SNX3, SNX33, SNX4, SON, SORBS3, SP100, SPAG5, SPC25, SPRR1A, SRGAP1, SRP14, SRRM2, SRRT, SRSF7, SSB, SSBP1, SSH2, STAM, STBD1, STIM1, STK24, STON1, STUB1, STX12, STX3, STX4, STXBP1, STXBP5, SUB1, SUCLG1, SUGP2, SYNE2, SYNRG, TAB1, TAF3, TAF6L, TAGLN2, TANGO6, TARS2, TASOR2, TBC1D10B, TBC1D12, TBC1D22A, TBC1D4, TBC1D9B, TBCA, TBCC, TBCE, TCAF1, TCEAL3, TCERG1, TCF12, TCP11L1, TDP1, TEDC1, TET1, TEX10, TFDP1, TFG, TGM1, TGM3, THAP11, THG1L, THOC3, TLE3, TMEM131L, TMEM263, TMPO, TNFRSF10B, TOP2B, TOX4, TPR, TRAPPC1, TRAPPC5, TRAPPC6B, TRAPPC8, TRIM13, TRIM25, TRIM26, TRMT1, TSC1, TSC22D1, TSC22D4, TSEN34, TSG101, TSN, TTC28, TUBA1B, TUBB, TUBB3, TUBB4B, TUBGCP2, TUT4, TXNIP, UBA2, UBE2J1, UBE2Q1, UBE2V1, UBE2V2, UBE3A, UBLCP1, UBP1, UBXN6, UCHL1, UFD1, UNC13A, UPF1, UQCRC1, UQCRC2, URI1, USP1, USP11, USP15, USP25, USP32, USP5, USP54, USP8, UTP15, UTP20, UTP25, VARS2, VAV2, VBP1, VDAC1, VDAC2, VEZF1, VEZT, VGLL4, VPS13C, VPS26A, VPS33B, VPS35, VPS45, VTA1, WARS1, WASF1, WASL, WDCP, WDFY1, WDR11, WDR35, WDR46, WDR74, WDR75, WDR81, WDR82, WIPF2, WIPI2, WRN, WRNIP1, WWC1, WWC2, WWTR1, XIAP, XPNPEP3, XPO1, YBX1, YY1AP1, ZBTB5, ZBTB7A, ZC3H12A, ZC3H12C, ZC3H13, ZC3H7A, ZC3H7B, ZC3H8, ZFAND6, ZFP36L1, ZFP36L2, ZFP62, ZFP91, ZFPM2, ZFYVE16, ZHX3, ZIM3, ZNF100, ZNF107, ZNF135, ZNF136, ZNF14, ZNF143, ZNF175, ZNF184, ZNF189, ZNF207, ZNF22, ZNF286A, ZNF300, ZNF317, ZNF326, ZNF335, ZNF33A, ZNF34, ZNF347, ZNF460, ZNF480, ZNF483, ZNF484, ZNF507, ZNF512B, ZNF516, ZNF528, ZNF595, ZNF597, ZNF611, ZNF615, ZNF625, ZNF66, ZNF670, ZNF675, ZNF680, ZNF687, ZNF708, ZNF716, ZNF721, ZNF728, ZNF749, ZNF766, ZNF768, ZNF79, ZNF8, ZNF800, ZNF823, ZNF836, ZNF879, ZNF90, ZNF91, ZSCAN12, ZSCAN21, ZSCAN22, ZSCAN29, ZW10

Column: mmc3.xlsx-Sheet1-MicroID_background; mmc3.xlsx-Sheet2-Unnamed_7
Caption: Background contaminants in MIcroID2 and TurboID
Genes (482): ABHD12, ABHD14B, ABLIM2, ABLIM3, ACBD5, ACSL4, ADAM17, AFF3, AGAP3, AGFG2, AGTPBP1, AGTRAP, AHI1, AIP, AJUBA, AKR7A2, AKT1, AKT3, AKTIP, ALG13, ALKBH3, ALPK2, AMOTL1, AMZ2, ANK1, ANKRD13A, ANKRD27, ANKRD40, ANO10, ANXA7, AP3S2, APOL2, ARAP1, ARHGAP42, ARHGEF40, ARIH2, ARL1, ASNSD1, ATF2, ATF6, ATG16L1, ATG3, ATIC, ATP5PD, AXL, BCL2L13, BEGAIN, BLOC1S5, BORCS6, BUB3, C2CD4C, C6orf132, C6orf47, CAB39, CAPN7, CARD6, CASKIN2, CASP1, CAVIN3, CCDC112, CCDC22, CCN1, CCS, CCSER2, CD151, CDC42BPA, CDH2, CENPE, CENPO, CEP295, CEP44, CETN2, CFAP298, CHCHD4, CHKA, CHMP1A, CISD1, CLCN7, CNOT10, CNOT11, CNOT6L, COG2, COG4, COG5, COL12A1, COMMD8, COPRS, CPT1A, CRCP, CRIM1, CRLF3, CROCC2, CRYZ, CSTF2T, CSTPP1, CTU1, CUL3, CYB5R4, CYP1B1, DACT1, DCBLD2, DCP2, DCPS, DCTD, DCTN3, DEF8, DEPDC1B, DGKA, DGKE, DHX35, DICER1, DIP2A, DIS3L2, DLG5, DNAJB4, DNAJC1, DNAJC17, DNAJC2, DNAJC21, DNAJC7, DNER, DNM1, DNMBP, DPCD, DTD1, DUS2, DUSP3, DUT, EDRF1, EFNB2, EI24, EIF2AK4, EIF2B1, EIF2B2, EIF2B3, EIF3E, EIF3K, EIF3M, EIF4E2, ELMO2, EML1, ERAP1, ERP29, EVI5, EXOC2, EXOC6, EYA3, F11R, FADS3, FAF2, FAM120B, FAM13B, FAM222B, FARP2, FAT1, FBXL18, FBXO30, FBXO42, FBXW9, FCHSD1, FGD6, FGF1, FHIP2A, FMNL3, FNBP1, FRYL, FTSJ1, FYCO1, GBE1, GCC1, GCLC, GEMIN4, GFPT2, GGA3, GGH, GJA1, GKAP1, GLMN, GMEB2, GMFB, GMNN, GMPPA, GNPDA1, GPAM, GPBP1L1, GPRASP2, GPX4, GRB2, GSTCD, GTF2H2C, GTF3A, HABP4, HAUS5, HDAC6, HEBP1, HENMT1, HIP1R, HMGCR, HYCC1, IBTK, IDH1, IFRD1, IFRD2, IFT27, IFT57, IGHMBP2, IKBKG, IL1RAP, IL6ST, ILF2, INPP5B, IPMK, IQCC, IQCJ-SCHIP1, IREB2, ITGB3, JMY, JPH2, KAT2B, KATNB1, KCTD10, KIAA0232, KIF24, KLC4, KRTAP4-6, LATS2, LBH, LGALS8, LIG3, LRBA, LYPLAL1, MAMLD1, MAP2K1, MAP3K7, MAP7D2, MARCKSL1, MCM6, MED23, METTL13, METTL2A, MGMT, MIA3, MID1, MIGA1, MKLN1, MLXIP, MOB4, MOV10, MPDZ, MPZL1, MTCL1, MTFR1L, MTMR4, MTX3, MYCBP, NAA15, NAA30, NACAD, NBPF10, NCBP2, NCK2, NCKAP5L, NDEL1, NEB, NECTIN1, NFATC1, NFATC3, NFKBIB, NFXL1, NMD3, NMT2, NOAZFP, NPC1, NPTN, NQO1, NSDHL, NT5C2, NUDCD1, NUP155, NUP160, NUP35, NUP85, ODF2L, OGA, OSBPL11, OSER1, PALS1, PANK4, PAPSS2, PARD3B, PARP4, PDE4DIP, PDLIM3, PEX3, PFDN1, PFDN5, PFDN6, PGM3, PI4KB, PIK3C2B, PIK3CD, PIKFYVE, PIP4K2A, PLD3, PLEKHM2, PLIN2, PLSCR3, POLE, POLR3B, POSTN, PPFIA1, PPIP5K2, PPM1B, PPP1R13B, PPP1R37, PPP2CA, PPP2R2A, PREB, PRKACA, PRKAG1, PRKAR2B, PRKD3, PRMT5, PRMT9, PRPS2, PSKH1, PSMB1, PSMC6, PSMD12, PSMD7, PSRC1, PSTPIP2, PTGR1, PTK2, PTPDC1, PTPN3, PTTG1, PURB, RAB11FIP2, RAB21, RAB28, RAB29, RAB2A, RAB5B, RAB7A, RAD50, RANBP9, RAPGEF1, RASA4B, RASSF1, RASSF8, RB1CC1, RBPMS, RDH11, RELCH, RFC3, RGS12, RIC8B, RINT1, RND3, RNF25, RNF34, RPAP2, RPL10, RRAGC, RTTN, SACS, SCAPER, SCCPDH, SCFD2, SCRN3, SEC13, SENP2, SEPTIN4, SERGEF, SERPINB9, SESTD1, SGPL1, SH3BP5L, SH3RF3, SHKBP1, SHROOM1, SKIC3, SLC19A1, SLC35A2, SLC35B2, SLFN11, SMC1A, SMYD4, SNRPA, SNRPB, SNU13, SNUPN, SNX11, SNX18, SNX33, SNX4, SORBS1, SORBS3, SPAG1, SPAST, SPHK1, SPTA1, SRGAP1, SSR1, STARD13, STARD3, STAT5B, STAT6, STOM, STRADA, STT3B, STX6, SYN1, SYNE1, TAB2, TACSTD2, TANC2, TAX1BP1, TBC1D13, TCAF1, TDRD7, TDRKH, TECPR2, THBS1, THEM6, THEMIS2, THOC3, TIMM50, TJAP1, TLE3, TMEM165, TMX2, TNPO2, TOGARAM1, TOM1, TOP3B, TPP2, TRAM1, TRAPPC8, TRAPPC9, TRDMT1, TRIM22, TRIM38, TRIM56, TRIOBP, TTN, TXNDC9, TYW2, UACA, UBE2J1, UBIAD1, UBLCP1, UFD1, UGP2, URI1, USP19, USP42, USP6NL, USP7, VAC14, VAV2, VGLL4, VPS11, VPS18, VPS39, VPS50, VRK2, WASF1, WDR35, WDR45, WDR81, WDR82, WFS1, WLS, WWC1, XPO7, YWHAG, ZC3HAV1L, ZFAND6, ZNF277, ZNHIT6

Column: mmc3.xlsx-Sheet1-TurboID_Background; mmc3.xlsx-Sheet2-Unnamed_9
Caption: Background contaminants in MIcroID2 and TurboID
Genes (497): ABHD12, ABLIM3, ACAP2, ACBD5, ACTR10, ACTR5, AFG2A, AGFG1, AGPS, AHI1, AKAP8, ALDH1L2, ALDH3A2, ALPK2, ANAPC7, ANKFY1, ANKRD13B, ANKRD40, ANP32A, ANXA4, APBB1IP, AQR, ARAP3, ARFIP2, ARHGAP32, ARHGEF17, ARL8A, ASPDH, ATP6V1C1, ATP6V1F, BCAR3, BDH2, BECN1, BLTP3A, BLVRA, BRCC3, BROX, BTBD7, BTF3, C19orf47, C2CD2L, CAB39, CAMK2G, CAMLG, CAPN7, CARD10, CARD8, CASZ1, CBLB, CCDC124, CCDC25, CCDC28A, CCDC66, CCDC9, CCNK, CCSER2, CD2BP2, CDC16, CDC23, CDC42EP3, CDCP1, CDK14, CDK5RAP2, CEMIP2, CENPL, CEP250, CEP63, CEP95, CFAP36, CHMP1A, CHORDC1, CIAO3, CIBAR1, CIT, CLCC1, CLP1, CNBP, CNOT11, CNTLN, COMMD4, COPRS, COPS7A, COPZ1, CPD, CPSF3, CRTC3, CRYZL1, CTNNAL1, CTNNBL1, DCAF6, DENND2A, DENND5A, DEPDC7, DGCR8, DGKA, DHCR24, DHFR, DIS3L2, DNAJA2, DNAJC6, DNAJC7, DNM1, DOCK1, DOCK9, DOT1L, DPH1, EEA1, EIF2D, EIF3K, EIF4E2, ENKD1, ENOSF1, EPG5, EPHB2, EPN2, EPS8, ERCC6L2, EXOC1, EXOC2, EXOC4, EXOSC2, EXOSC5, FAM133B, FAM13B, FAM91A1, FBF1, FBXL3, FCHSD1, FGFR1OP2, FKBP3, FLCN, FMNL2, FNBP1, FNIP1, FOXO3, FSD1, FTO, FUNDC2, FYCO1, GABPB1, GAR1, GEMIN6, GFPT1, GGA3, GGH, GJA1, GLI2, GLI3, GLO1, GMPPA, GOLGA5, GOPC, GORASP2, GPBP1, GRAMD1A, GRAMD2B, GRK2, GSDME, GSPT1, GSTA1, GSTM1, GSTO1, HAUS3, HDX, HECTD4, HM13, HMOX2, HOXC8, HS1BP3, HSF1, HYCC1, IDH1, IFRD1, IFT52, IGF2BP1, IKBKG, IL6ST, IQGAP3, IQSEC1, IRAK2, IRS1, ITGB4, ITPK1, JAG1, JAK1, KAT5, KATNAL1, KDM4A, KEAP1, KIAA0753, KIAA0930, KIF7, KIFC3, KLC3, KLC4, KLHL11, KRTAP10-1, KRTAP16-1, LATS2, LPIN1, LPIN3, LRBA, LRCH1, LRSAM1, LSM11, LZTS2, MAD2L1, MAGI1, MALT1, MAP4K1, MAP4K3, MAPK1, MAPK7, MAST3, MED13L, MED16, MED24, MED27, MED4, METAP2, METTL13, MICALL1, MIGA1, MITF, MND1, MOCS1, MRPS11, MRTFA, MSTO1, MTBP, MTFR1L, MTMR1, MTMR12, MTMR2, MTSS2, MYCBP2, MYO18A, MYO1E, MYSM1, N4BP2, NAA35, NAGK, NAMPT, NCAPD2, NCAPH2, NCKAP1, NCKAP5L, NCOA1, NDC1, NDRG3, NEK4, NEK7, NFKB2, NHSL1, NHSL3, NMD3, NMI, NOAZFP, NOB1, NQO1, NRDC, NSDHL, NT5C2, NUDCD1, NUDT12, NUP54, NUP85, OCIAD1, OCLN, OLA1, OSBPL8, PAIP1, PANK4, PAPSS1, PARD3B, PARP10, PARPBP, PCBP3, PCBP4, PCLO, PDE4DIP, PEBP1, PEPD, PEX1, PEX3, PFDN6, PFKP, PHACTR2, PI4KA, PIBF1, PIP5K1A, PITPNM1, PKN1, PLD1, PLEKHA7, PLPBP, POLR3B, POLR3C, POLR3D, POMP, PPHLN1, PPP1R12C, PPP1R13B, PPP4R1, PPP6R2, PRIM1, PRKRA, PRMT1, PRMT5, PROSER2, PRPSAP1, PRR5L, PRUNE2, PSD3, PSMD7, PSMD8, PSMG1, PTAR1, PUS1, QTRT1, RAB27B, RAB3GAP1, RAB3GAP2, RAP1GAP2, RASA3, RASA4B, RASSF8, RBCK1, RFC3, RGS10, RHOBTB3, RIMKLB, RIOK3, RIPK4, RLIG1, RNF31, RPL36AL, RPL37, RPS6KA1, RRAGC, RRM2B, RSRC2, SAMD1, SCAF8, SCAMP3, SCN11A, SCYL1, SEC23B, SEC24B, SECISBP2L, SEPTIN8, SETDB1, SF3A2, SFXN1, SGTA, SH3BP4, SH3RF3, SHISA2, SHROOM1, SIK3, SIRPA, SIRT2, SKA2, SLC12A4, SLC19A1, SLC30A1, SLC30A6, SLC30A7, SLC38A1, SLC38A2, SLC39A14, SLMAP, SMC3, SNRK, SNX18, SNX3, SNX33, SNX4, SORBS3, SPAG5, SPC25, SRGAP1, SSH2, STAM, STIM1, STK24, STON1, STUB1, STX12, STX3, STX4, STXBP1, STXBP5, SYNE2, SYNRG, TAB1, TAF6L, TANGO6, TBC1D10B, TBC1D12, TBC1D22A, TBC1D4, TBC1D9B, TBCA, TBCC, TBCE, TCAF1, TCP11L1, TEDC1, TET1, TFG, THAP11, THOC3, TMEM131L, TNFRSF10B, TRAPPC1, TRAPPC5, TRAPPC6B, TRAPPC8, TRIM13, TRIM25, TSC22D1, TSC22D4, TSEN34, TSG101, TSN, TTC28, TUBGCP2, TUT4, TXNIP, UBE2J1, UBE2Q1, UBE3A, UBP1, UBXN6, UFD1, UNC13A, UPF1, URI1, USP11, USP25, USP32, USP54, VAV2, VEZT, VPS13C, VPS26A, VPS33B, VPS45, VTA1, WARS1, WASF1, WASL, WDCP, WDFY1, WDR11, WDR35, WDR74, WDR81, WDR82, WIPF2, WRN, WWC1, WWC2, XPO1, ZBTB5, ZBTB7A, ZC3H12A, ZC3H12C, ZC3H7A, ZC3H7B, ZC3H8, ZFP36L1, ZFP36L2, ZFPM2, ZIM3, ZNF14, ZNF143, ZNF175, ZNF189, ZNF300, ZNF335, ZNF347, ZNF460, ZNF483, ZNF484, ZNF507, ZNF528, ZNF716, ZNF749, ZNF766, ZNF79, ZNF836, ZNF90, ZSCAN22, ZSCAN29, ZW10

Column: mmc3.xlsx-Sheet1-Control_Background; mmc3.xlsx-Sheet2-Unnamed_5
Caption: Background contaminants in MIcroID2 and TurboID
Genes (722): A2M, AARS1, AASS, ABCE1, ACACA, ACACB, ACAD9, ACADM, ACADVL, ACAT1, ACAT2, ACBD3, ACLY, ACO2, ACOT1, ACTB, ACTC1, ACTN1, ACTN4, ACTR3, AFG3L2, AHCY, AHNAK, AHSG, AK4, AKR1B1, ALB, ALDH18A1, ALDH1B1, ALDH4A1, ALDH6A1, ALDH7A1, ALDH9A1, ALDOA, ALDOC, ALOX12B, ALYREF, ANLN, ANP32B, ANXA1, ANXA2, ANXA5, ANXA6, AP1B1, AP1M1, API5, APMAP, ARF4, ARFGAP2, ARG1, ARGLU1, ARHGAP29, ARHGDIA, ARPC1A, ARPC1B, ARPC2, ARPC4, ARPC5, ATAD3A, ATP1A1, ATP2A2, ATP5F1A, ATP5F1B, ATP5F1C, AUH, BASP1, BCAP31, BOP1, BRD9, BSG, BZW1, C1orf35, CAD, CALD1, CALM1, CALML5, CALR, CAND1, CANX, CAP1, CAP2, CAPN2, CAPNS1, CAPRIN1, CAPZA1, CAPZB, CASP14, CAT, CAV1, CBX1, CBX2, CBX5, CCAR2, CCDC177, CCT2, CCT4, CCT5, CCT6A, CCT7, CCT8, CD44, CDC42, CDC5L, CDC73, CDK12, CDSN, CFL1, CHD4, CKAP5, CLIC1, CLIC4, CLIP1, CLTA, CLTB, CLTC, CNN2, CNN3, CNP, COL1A1, COPA, COPB1, COPB2, COPG1, CORO1C, CPNE3, CPSF7, CRAT, CRIP2, CS, CSDE1, CSE1L, CSNK1A1, CSRP1, CTNNA1, CTNND1, CTPS1, CTSD, CUL2, CYB5R3, DAD1, DARS1, DARS2, DBN1, DBNL, DCD, DDOST, DDX1, DDX17, DDX21, DDX23, DDX39B, DDX3X, DDX3Y, DDX42, DDX46, DDX5, DECR1, DEFA1, DHCR7, DHX15, DHX30, DHX9, DKC1, DLAT, DLST, DNAJA1, DNM1L, DNMT1, DPYSL2, DSC1, DSG1, DSP, DSTN, DTYMK, DYNC1H1, DYNC1LI2, DYNC2H1, DYNLL1, ECHDC1, EDF1, EEF1A1, EEF1D, EEF1G, EEF2, EFHD2, EFTUD2, EHD2, EIF2S1, EIF2S2, EIF2S3, EIF3A, EIF3B, EIF3C, EIF3D, EIF3G, EIF3I, EIF3L, EIF4A1, EIF4A3, EIF4G2, EIF5, EIF5A, EIF5B, ELAVL1, ENO1, EPRS1, ERBIN, ESYT1, ETFB, EWSR1, EZR, FABP5, FARSA, FARSB, FASN, FASTKD3, FBLN2, FDPS, FDXR, FEN1, FERMT2, FLG, FLG2, FLII, FLNA, FLNB, FLNC, FLOT1, FMR1, FN1, FSCN1, FUBP1, FUS, G3BP2, G6PD, GANAB, GAPDH, GART, GDI2, GGCT, GIGYF2, GLG1, GLS, GMPS, GNAI2, GNAS, GNB1, GNB2, GNL1, GOT2, GPI, GSTP1, GTF2I, H1-0, H1-10, H1-2, H1-4, H1-5, H2AC6, H2AX, H2AZ1, H2BC12, H2BC26, H3-4, H4C1, HADHA, HADHB, HBA1, HDAC2, HDHD5, HINT1, HK1, HK2, HLCS, HMGB2, HMGN1, HMGN2, HNRNPA0, HNRNPA1, HNRNPA2B1, HNRNPAB, HNRNPC, HNRNPD, HNRNPH1, HNRNPK, HNRNPL, HNRNPM, HNRNPR, HNRNPU, HNRNPUL1, HP1BP3, HRNR, HSD17B10, HSDL2, HSP90AA1, HSP90AB1, HSP90B1, HSPA1A, HSPA4, HSPA5, HSPA8, HSPA9, HSPB1, HSPD1, HSPE1, HSPH1, HTT, IARS1, IARS2, IDH2, IDH3A, IFI16, IGF2BP2, IGF2BP3, ILF3, IPO7, IQGAP1, ITGA3, ITGB1, JUP, KDELR2, KHDRBS1, KHSRP, KIF5B, KPLCE, KPNA2, KPNB1, KPRP, KRR1, KRT1, KRT10, KRT14, KRT16, KRT17, KRT18, KRT27, KRT4, KRT5, KRT6B, KRT6C, KRT7, KRT71, KRT77, KRT78, KRT8, KRT80, KRT85, KRT86, KRT9, KTN1, LAMP1, LAP3, LARS1, LASP1, LDHA, LDHB, LGALS1, LIMA1, LMNA, LMNB1, LMNB2, LONP1, LRPPRC, LRRC47, LRRC59, MACO1, MAP1B, MAP4, MAP4K4, MAP7D1, MAPRE1, MARCKS, MAT2A, MATR3, MBOAT7, MCCC1, MCM3, MCM5, MCM7, MDH1, ME2, METTL16, MGME1, MIF, MMS19, MRPL19, MRPL47, MRPL9, MRPS27, MRPS5, MSN, MTA1, MTA2, MTHFD1, MTHFD1L, MTHFD2, MTREX, MYH10, MYH9, MYL12B, MYL6, MYL9, MYO1C, NACA, NAP1L4, NASP, NFAT5, NIBAN2, NME1, NNMT, NOL10, NOLC1, NONO, NOP14, NOP56, NPEPPS, NPLOC4, NPM1, NUCKS1, NUCLEOLIN, NUMA1, OAT, OGDH, OSBPL3, OTUB1, OXSR1, P4HA2, P4HB, PA2G4, PABPC1, PABPC4, PACSIN2, PAICS, PALLD, PARK7, PARP1, PC, PCBP1, PCBP2, PCCA, PCCB, PCNA, PDAP1, PDCD6IP, PDHA1, PDHB, PDIA3, PDIA4, PDIA6, PDLIM1, PDLIM5, PEA15, PFN1, PFN2, PGD, PGK1, PGM1, PHB1, PHB2, PHF5A, PHGDH, PHLDB2, PKM, PKP1, PLEC, PLIN3, PLOD2, POF1B, PPA1, PPIB, PPIL4, PPL, PPM1G, PPP1CA, PPP2R1A, PPP3CA, PRDX1, PRDX2, PRDX5, PRDX6, PRKDC, PRPF4, PRRC2C, PRSS1, PSAP, PSMA1, PSMA4, PSMA5, PSMA7, PSMB4, PSMB6, PSMC1, PSMC2, PSMC4, PSMD3, PSMD4, PTBP1, PTK7, PTMA, PYCR2, RAB13, RAB1A, RAC1, RACK1, RAI14, RALY, RAN, RAP1B, RARS1, RARS2, RBBP7, RBM25, RBM39, RBMX, RCC1, RCC2, RFTN1, RHEB, RHOA, RNH1, RPL10A, RPL11, RPL12, RPL13, RPL13A, RPL14, RPL15, RPL17, RPL18, RPL19, RPL22, RPL23, RPL23A, RPL24, RPL26, RPL27, RPL27A, RPL28, RPL3, RPL30, RPL31, RPL34, RPL35, RPL35A, RPL38, RPL4, RPL5, RPL6, RPL7, RPL7A, RPL8, RPLP0, RPLP2, RPN1, RPN2, RPS10, RPS11, RPS12, RPS13, RPS14, RPS15, RPS15A, RPS16, RPS18, RPS19, RPS2, RPS25, RPS27A, RPS3, RPS3A, RPS4X, RPS5, RPS6, RPS8, RPS9, RPSA, RRBP1, RRM1, RRM2, RRP1, RTN4, RUVBL1, S100A10, S100A11, S100A14, S100A6, SAFB, SAR1A, SARNP, SART1, SDHA, SEC22B, SEC23A, SEC24C, SEC61B, SEPTIN7, SEPTIN9, SERBP1, SERPINB12, SET, SF1, SF3A3, SF3B2, SFN, SFPQ, SH3GL1, SHMT2, SHROOM3, SKP1, SLC16A3, SLC25A5, SLC2A1, SLC3A2, SLC7A5, SMC4, SND1, SNRNP200, SNRNP70, SNRPC, SNRPD3, SNW1, SNX1, SNX2, SPRR1A, SPTAN1, SPTBN1, SRP68, SRP9, SRRM1, SRRM2, SRRT, SRSF1, SRSF11, SRSF3, SRSF5, SRSF6, SRSF7, SRSF9, STAU1, STIP1, STMN1, STT3A, SUB1, SUCLA2, SUCLG2, SUPT16H, SYNCRIP, TACO1, TAGLN, TAGLN2, TALDO1, TARS2, TBCB, TBK1, TCOF1, TCP1, TFRC, TGFBI, TGM1, TGM2, TGM3, THOC2, THY1, TIMM44, TKT, TLN1, TMCO1, TMEM263, TMEM43, TMSB4X, TMX1, TNPO1, TOP1, TP53, TPI1, TPM2, TPM4, TRAP1, TRIM28, TRIP13, TSFM, TUBA1A, TUBA1B, TUBB, TUBB2A, TUBB4B, TUFM, TXN, TXNRD1, U2AF2, U2SURP, UBA1, UBA2, UBA6, UBAP2L, UBE2V1, UCHL1, UGGT1, UHRF1, UMPS, USO1, USP39, USP5, VCL, VCP, VDAC1, VDAC2, VDAC3, VIM, VPS35, WDR1, XRCC5, XRCC6, YARS1, YBX1, YES1, YWHAB, YWHAE, YWHAQ, YWHAZ, ZNF326, ZYX

Column: mmc3.xlsx-Sheet1-Unique_to_MicroID
Caption: Background contaminants in MIcroID2 and TurboID
Genes (403): ABHD14B, ABLIM2, ACSL4, ADAM17, AFF3, AGAP3, AGFG2, AGTPBP1, AGTRAP, AIP, AJUBA, AKR7A2, AKT1, AKT3, AKTIP, ALG13, ALKBH3, AMOTL1, AMZ2, ANK1, ANKRD13A, ANKRD27, ANO10, ANXA7, AP3S2, APOL2, ARAP1, ARHGAP42, ARHGEF40, ARIH2, ARL1, ASNSD1, ATF2, ATF6, ATG16L1, ATG3, ATIC, ATP5PD, AXL, BCL2L13, BEGAIN, BLOC1S5, BORCS6, BUB3, C2CD4C, C6orf132, C6orf47, CARD6, CASKIN2, CASP1, CAVIN3, CCDC112, CCDC22, CCN1, CCS, CD151, CDC42BPA, CDH2, CENPE, CENPO, CEP295, CEP44, CETN2, CFAP298, CHCHD4, CHKA, CISD1, CLCN7, CNOT10, CNOT6L, COG2, COG4, COG5, COL12A1, COMMD8, CPT1A, CRCP, CRIM1, CRLF3, CROCC2, CRYZ, CSTF2T, CSTPP1, CTU1, CUL3, CYB5R4, CYP1B1, DACT1, DCBLD2, DCP2, DCPS, DCTD, DCTN3, DEF8, DEPDC1B, DGKE, DHX35, DICER1, DIP2A, DLG5, DNAJB4, DNAJC1, DNAJC17, DNAJC2, DNAJC21, DNER, DNMBP, DPCD, DTD1, DUS2, DUSP3, DUT, EDRF1, EFNB2, EI24, EIF2AK4, EIF2B1, EIF2B2, EIF2B3, EIF3E, EIF3M, ELMO2, EML1, ERAP1, ERP29, EVI5, EXOC6, EYA3, F11R, FADS3, FAF2, FAM120B, FAM222B, FARP2, FAT1, FBXL18, FBXO30, FBXO42, FBXW9, FGD6, FGF1, FHIP2A, FMNL3, FRYL, FTSJ1, GBE1, GCC1, GCLC, GEMIN4, GFPT2, GKAP1, GLMN, GMEB2, GMFB, GMNN, GNPDA1, GPAM, GPBP1L1, GPRASP2, GPX4, GRB2, GSTCD, GTF2H2C, GTF3A, HABP4, HAUS5, HDAC6, HEBP1, HENMT1, HIP1R, HMGCR, IBTK, IFRD2, IFT27, IFT57, IGHMBP2, IL1RAP, ILF2, INPP5B, IPMK, IQCC, IQCJ-SCHIP1, IREB2, ITGB3, JMY, JPH2, KAT2B, KATNB1, KCTD10, KIAA0232, KIF24, KRTAP4-6, LBH, LGALS8, LIG3, LYPLAL1, MAMLD1, MAP2K1, MAP3K7, MAP7D2, MARCKSL1, MCM6, MED23, METTL2A, MGMT, MIA3, MID1, MKLN1, MLXIP, MOB4, MOV10, MPDZ, MPZL1, MTCL1, MTMR4, MTX3, MYCBP, NAA15, NAA30, NACAD, NBPF10, NCBP2, NCK2, NDEL1, NEB, NECTIN1, NFATC1, NFATC3, NFKBIB, NFXL1, NMT2, NPC1, NPTN, NUP155, NUP160, NUP35, ODF2L, OGA, OSBPL11, OSER1, PALS1, PAPSS2, PARP4, PDLIM3, PFDN1, PFDN5, PGM3, PI4KB, PIK3C2B, PIK3CD, PIKFYVE, PIP4K2A, PLD3, PLEKHM2, PLIN2, PLSCR3, POLE, POSTN, PPFIA1, PPIP5K2, PPM1B, PPP1R37, PPP2CA, PPP2R2A, PREB, PRKACA, PRKAG1, PRKAR2B, PRKD3, PRMT9, PRPS2, PSKH1, PSMB1, PSMC6, PSMD12, PSRC1, PSTPIP2, PTGR1, PTK2, PTPDC1, PTPN3, PTTG1, PURB, RAB11FIP2, RAB21, RAB28, RAB29, RAB2A, RAB5B, RAB7A, RAD50, RANBP9, RAPGEF1, RASSF1, RB1CC1, RBPMS, RDH11, RELCH, RGS12, RIC8B, RINT1, RND3, RNF25, RNF34, RPAP2, RPL10, RTTN, SACS, SCAPER, SCCPDH, SCFD2, SCRN3, SEC13, SENP2, SEPTIN4, SERGEF, SERPINB9, SESTD1, SGPL1, SH3BP5L, SHKBP1, SKIC3, SLC35A2, SLC35B2, SLFN11, SMC1A, SMYD4, SNRPA, SNRPB, SNU13, SNUPN, SNX11, SORBS1, SPAG1, SPAST, SPHK1, SPTA1, SSR1, STARD13, STARD3, STAT5B, STAT6, STOM, STRADA, STT3B, STX6, SYN1, SYNE1, TAB2, TACSTD2, TANC2, TAX1BP1, TBC1D13, TDRD7, TDRKH, TECPR2, THBS1, THEM6, THEMIS2, TIMM50, TJAP1, TLE3, TMEM165, TMX2, TNPO2, TOGARAM1, TOM1, TOP3B, TPP2, TRAM1, TRAPPC9, TRDMT1, TRIM22, TRIM38, TRIM56, TRIOBP, TTN, TXNDC9, TYW2, UACA, UBIAD1, UBLCP1, UGP2, USP19, USP42, USP6NL, USP7, VAC14, VGLL4, VPS11, VPS18, VPS39, VPS50, VRK2, WDR45, WFS1, WLS, XPO7, YWHAG, ZC3HAV1L, ZFAND6, ZNF277, ZNHIT6

Column: mmc3.xlsx-Sheet1-Unique_to_TurboID
Caption: Background contaminants in MIcroID2 and TurboID
Genes (418): ACAP2, ACTR10, ACTR5, AFG2A, AGFG1, AGPS, AKAP8, ALDH1L2, ALDH3A2, ANAPC7, ANKFY1, ANKRD13B, ANP32A, ANXA4, APBB1IP, AQR, ARAP3, ARFIP2, ARHGAP32, ARHGEF17, ARL8A, ASPDH, ATP6V1C1, ATP6V1F, BCAR3, BDH2, BECN1, BLTP3A, BLVRA, BRCC3, BROX, BTBD7, BTF3, C19orf47, C2CD2L, CAMK2G, CAMLG, CARD10, CARD8, CASZ1, CBLB, CCDC124, CCDC25, CCDC28A, CCDC66, CCDC9, CCNK, CD2BP2, CDC16, CDC23, CDC42EP3, CDCP1, CDK14, CDK5RAP2, CEMIP2, CENPL, CEP250, CEP63, CEP95, CFAP36, CHORDC1, CIAO3, CIBAR1, CIT, CLCC1, CLP1, CNBP, CNTLN, COMMD4, COPS7A, COPZ1, CPD, CPSF3, CRTC3, CRYZL1, CTNNAL1, CTNNBL1, DCAF6, DENND2A, DENND5A, DEPDC7, DGCR8, DHCR24, DHFR, DNAJA2, DNAJC6, DOCK1, DOCK9, DOT1L, DPH1, EEA1, EIF2D, ENKD1, ENOSF1, EPG5, EPHB2, EPN2, EPS8, ERCC6L2, EXOC1, EXOC4, EXOSC2, EXOSC5, FAM133B, FAM91A1, FBF1, FBXL3, FGFR1OP2, FKBP3, FLCN, FMNL2, FNIP1, FOXO3, FSD1, FTO, FUNDC2, GABPB1, GAR1, GEMIN6, GFPT1, GLI2, GLI3, GLO1, GOLGA5, GOPC, GORASP2, GPBP1, GRAMD1A, GRAMD2B, GRK2, GSDME, GSPT1, GSTA1, GSTM1, GSTO1, HAUS3, HDX, HECTD4, HM13, HMOX2, HOXC8, HS1BP3, HSF1, IFT52, IGF2BP1, IQGAP3, IQSEC1, IRAK2, IRS1, ITGB4, ITPK1, JAG1, JAK1, KAT5, KATNAL1, KDM4A, KEAP1, KIAA0753, KIAA0930, KIF7, KIFC3, KLC3, KLHL11, KRTAP10-1, KRTAP16-1, LPIN1, LPIN3, LRCH1, LRSAM1, LSM11, LZTS2, MAD2L1, MAGI1, MALT1, MAP4K1, MAP4K3, MAPK1, MAPK7, MAST3, MED13L, MED16, MED24, MED27, MED4, METAP2, MICALL1, MITF, MND1, MOCS1, MRPS11, MRTFA, MSTO1, MTBP, MTMR1, MTMR12, MTMR2, MTSS2, MYCBP2, MYO18A, MYO1E, MYSM1, N4BP2, NAA35, NAGK, NAMPT, NCAPD2, NCAPH2, NCKAP1, NCOA1, NDC1, NDRG3, NEK4, NEK7, NFKB2, NHSL1, NHSL3, NMI, NOB1, NRDC, NUDT12, NUP54, OCIAD1, OCLN, OLA1, OSBPL8, PAIP1, PAPSS1, PARP10, PARPBP, PCBP3, PCBP4, PCLO, PEBP1, PEPD, PEX1, PFKP, PHACTR2, PI4KA, PIBF1, PIP5K1A, PITPNM1, PKN1, PLD1, PLEKHA7, PLPBP, POLR3C, POLR3D, POMP, PPHLN1, PPP1R12C, PPP4R1, PPP6R2, PRIM1, PRKRA, PRMT1, PROSER2, PRPSAP1, PRR5L, PRUNE2, PSD3, PSMD8, PSMG1, PTAR1, PUS1, QTRT1, RAB27B, RAB3GAP1, RAB3GAP2, RAP1GAP2, RASA3, RBCK1, RGS10, RHOBTB3, RIMKLB, RIOK3, RIPK4, RLIG1, RNF31, RPL36AL, RPL37, RPS6KA1, RRM2B, RSRC2, SAMD1, SCAF8, SCAMP3, SCN11A, SCYL1, SEC23B, SEC24B, SECISBP2L, SEPTIN8, SETDB1, SF3A2, SFXN1, SGTA, SH3BP4, SHISA2, SIK3, SIRPA, SIRT2, SKA2, SLC12A4, SLC30A1, SLC30A6, SLC30A7, SLC38A1, SLC38A2, SLC39A14, SLMAP, SMC3, SNRK, SNX3, SPAG5, SPC25, SSH2, STAM, STIM1, STK24, STON1, STUB1, STX12, STX3, STX4, STXBP1, STXBP5, SYNE2, SYNRG, TAB1, TAF6L, TANGO6, TBC1D10B, TBC1D12, TBC1D22A, TBC1D4, TBC1D9B, TBCA, TBCC, TBCE, TCP11L1, TEDC1, TET1, TFG, THAP11, TMEM131L, TNFRSF10B, TRAPPC1, TRAPPC5, TRAPPC6B, TRIM13, TRIM25, TSC22D1, TSC22D4, TSEN34, TSG101, TSN, TTC28, TUBGCP2, TUT4, TXNIP, UBE2Q1, UBE3A, UBP1, UBXN6, UNC13A, UPF1, USP11, USP25, USP32, USP54, VEZT, VPS13C, VPS26A, VPS33B, VPS45, VTA1, WARS1, WASL, WDCP, WDFY1, WDR11, WDR74, WIPF2, WRN, WWC2, XPO1, ZBTB5, ZBTB7A, ZC3H12A, ZC3H12C, ZC3H7A, ZC3H7B, ZC3H8, ZFP36L1, ZFP36L2, ZFPM2, ZIM3, ZNF14, ZNF143, ZNF175, ZNF189, ZNF300, ZNF335, ZNF347, ZNF460, ZNF483, ZNF484, ZNF507, ZNF528, ZNF716, ZNF749, ZNF766, ZNF79, ZNF836, ZNF90, ZSCAN22, ZSCAN29, ZW10

Column: mmc3.xlsx-Sheet1-Both_MicroID_TurboID
Caption: Background contaminants in MIcroID2 and TurboID
Genes (79): ABHD12, ABLIM3, ACBD5, AHI1, ALPK2, ANKRD40, CAB39, CAPN7, CCSER2, CHMP1A, CNOT11, COPRS, DGKA, DIS3L2, DNAJC7, DNM1, EIF3K, EIF4E2, EXOC2, FAM13B, FCHSD1, FNBP1, FYCO1, GGA3, GGH, GJA1, GMPPA, HYCC1, IDH1, IFRD1, IKBKG, IL6ST, KLC4, LATS2, LRBA, METTL13, MIGA1, MTFR1L, NCKAP5L, NMD3, NOAZFP, NQO1, NSDHL, NT5C2, NUDCD1, NUP85, PANK4, PARD3B, PDE4DIP, PEX3, PFDN6, POLR3B, PPP1R13B, PRMT5, PSMD7, RASA4B, RASSF8, RFC3, RRAGC, SH3RF3, SHROOM1, SLC19A1, SNX18, SNX33, SNX4, SORBS3, SRGAP1, TCAF1, THOC3, TRAPPC8, UBE2J1, UFD1, URI1, VAV2, WASF1, WDR35, WDR81, WDR82, WWC1
